Paper: PMC7269190
Source: Rummagene, which extracts columns of genes from supplementary tables. Genes are given as human symbols even where the study used another organism, and not in the table's order.

Column: nihms-1059212.nxml--Gene
Caption: after MSC CM treatment and investigate their function in angiogenesis through works of literature (**Table 1**)  Top 15 angiogenesis stimulator genes expressed in MSC CM treated HOVECPROK2TGFACCL11LEPEGFCXCL9TNFTYMPVEGFASPHK1PLGERBB2MMP9LECT1TGFB1
Genes (15): CCL11, CNMD, CXCL9, EGF, ERBB2, LEP, MMP9, PLG, PROK2, SPHK1, TGFA, TGFB1, TNF, TYMP, VEGFA
